Gene lists read by software from the paper's tables and supplementary files (Rummagene). Names were converted to human gene symbols, whatever the organism studied; row order is not kept.

Genes (234): TMEM259, CDSN, PHF3, XPO6, PPP6C, EFHC1, PDIA3, NOP16, SRA1, CAD, SEC61B, SEPHS2, UBE2C, RPS16, ARHGAP19, STRN4, SPECC1L, COPG1, IFT27, CCNI, AMOT, SERPINB12, SF3B3, KDM1A, NOP53, SRP68, BUB1B, MYL6, DDX24, RPS12, METTL26, GPC6, TPR, PTK2B, ATP6AP2, TMEM147, MOCOS, PPP6R3, MSH2, PRMT5, PRKDC, RBM19, IKBIP, TGIF2, GPN3, RNF13, SLC25A26, NECTIN2, DSC1, RALGAPB, SCAF1, SLC16A1, CNOT1, MBTPS2, DUOX1, FAM171B, ALG3, HSPA5, INTS2, ILF2, PEX3, ORMDL2, GLYR1, HSF2, AP3S2, RPL13, STXBP3, XRCC5, SELENON, U2SURP, DCTN3, KIF3A, HDLBP, CKS2, PCBP2, DPH1, HERPUD1, ELOB, PRNP, PPP1CA, RTKN2, SEC23A, KIF18B, NUF2, FLVCR1, MCM8, LDHA, ADI1, RBM34, SEL1L, PSMC4, MBOAT7, YTHDC1, ODC1, RAB3GAP1, ORMDL1, TRIM44, PANK2, GTPBP4, RPA2, DKC1, FBXO21, VPS41, PSMB3, SUPT16H, RPS3A, SUPT5H, PI4KB, PRR14L, FLII, APP, MT-CO2, RPN2, KRT10, NDC80, RPL7A, NUP88, EEF1E1, HNRNPA0, CRYM, GEN1, ASH2L, MAD2L1, MAD2L2, CIRBP, PIK3R4, NME2, CCZ1, FBXO28, TRRAP, RBM28, C1orf198, MTREX, ARHGAP12, TACC3, FBL, HEXB, RADX, SIK2, PLRG1, MTOR, TSC2, NUP205, RETSAT, INA, IMP3, NUP188, UTP18, TBX3, RFC5, AK2, SCAND1, PFDN5, RPN1, SCD, CMAS, JUP, XYLB, SLC22A10, USP7, RPF1, PRCP, WDR3, TMED9, PCBD1, CHCHD2, INF2, ELOA, HAUS6, ZWINT, LRIF1, EIF3E, FANCI, RPL10A, NENF, TMED10, WTAP, ITGAV, LARP1, AURKB, SHMT2, PDS5A, TCAF1, ABCB10, TMEM168, ATAT1, CBX6, PARP1, PCNA, CTNNB1, KRT9, ARHGAP5, URB2, NUP133, COPG2, KRT2, PSMD12, FASN, TPX2, THOC2, EXT2, STOML2, BCOR, CDC27, CSTF2T, PDCD6IP, NSUN3, NONO, ARL6IP1, CAVIN1, PFKM, STXBP4, ATR, ATAD1, GM2A, ARID3A, SPCS2, USP14, EPPK1, UBL7, GMDS, DNAJC10, MCL1, RBM23, RAD21, DHX9, CSMD3, KIF22, ODF2, KIFC1, CPSF1, RIOK2, MGST3, WDR19
Column: 262_2025_4178_MOESM2_ESM.xlsx-HEK_enriched_for_CVGBM-gene_name

Genes (307): TRIM2, PNMA8A, CPSF3, LAS1L, MED8, NUDT19, AP2S1, SND1, HDAC2, ANKRD52, ARHGAP35, STARD7, TSNAX, SLC1A5, SLC39A4, ISOC2, PDCD4, ARNT, ABHD17B, MTHFD2, CHEK1, TIMM17B, BTAF1, UPF2, SMC3, NIP7, NCAPD2, APPBP2, EIF3D, MFSD12, RPL7A, IP6K2, ANAPC1, CCAR1, SHQ1, XRN2, TIMM17A, PSAT1, GPX1, SMS, ZER1, ICE2, CHCHD6, ERGIC3, TOP1, EIF4A3, ZNF503, FOXC1, THOC2, PRPF8, ID2, CUL2, ZHX2, SMARCB1, BUB1, RNF20, ALG13, PIP5K1A, ARMC9, FIRRM, PPRC1, TRIP13, MVB12A, CGNL1, DHX9, LRPAP1, RPS8, TXNL4A, KPNA2, CENPF, NFYC, DEGS1, USP1, PCCB, NDC80, C1QBP, TEX10, SLC35E1, RPS15A, RRM1, ELAC2, EFNA4, PLAA, RPL13, ARHGEF2, EXOSC2, TPR, RPL23A, DROSHA, SGCB, AHCY, EEF2, MTARC1, BCAP31, PSMD14, FRG1, SPAG16, RAD21, HNRNPDL, SLC25A3, SLC35F1, DNAJC7, RPS11, DHX30, FANCI, A2M, COPS3, MED21, TOMM20, CDCP2, NR1D2, MZT1, ARTN, CDC42, MFN1, SERPINA1, DDB1, NPC2, DRG1, ATP6V0D1, NUP133, GTF3C5, IST1, BRIP1, WNT5A, MTX1, ATP6V1C1, PCMT1, NOP56, RPL31, UTP4, EXOSC6, WDR18, FDPS, SLC25A46, TRPC4AP, EIF4G3, BRK1, HADHA, SMC4, AZIN1, GTF3C1, RPS17, SUPT4H1, DUSP14, NDUFB4, URB1, SPRTN, RNPEP, KMT5A, BIRC6, DNAAF5, TMEM177, UNC45A, DHX15, INTS7, EXOC6, EIF3L, FGG, SRP14, NUP85, CD59, RPS10, SPEN, LONP2, WDR3, PSMD3, LDB1, GAK, PRR14, SEC23B, EXT2, TOP2A, SF3B3, VMA12, FGB, CDK12, PIGP, ATP5IF1, RPL6, CP, DEK, TMEM214, VPS13A, MTX3, RPL10A, SNX5, DNAJC10, YRDC, TCP1, CLP1, UBA6, SPAG5, HEATR1, CAMSAP2, ZXDC, POGLUT3, RPL7, RAB40C, PIP5K1B, GNAS, KIF22, POLA1, NONO, CCNE2, CCT7, INTS13, POLA2, ARCN1, KAT2A, TRIM24, UCHL1, RPL35, EXOSC4, ALB, METTL9, NMRAL1, PPIL2, CPSF1, SCYL2, PRPF40A, EIF4B, ATP6V0B, RANGAP1, GPI, RPL35A, RBM4, ANKH, KLHL15, SMC5, UBL7, CCT8, TIMP1, MCM5, SSR4, VIM, TSC22D3, TSC2, CTNNB1, MCM4, AK2, CCNA2, BRCA2, MT-ND6, GTF2I, FAIM, CLCC1, TXLNA, DHX57, SNRPG, COPS7A, ZC3HAV1, IFI30, DIS3L, UHRF1, GRINA, RICTOR, XPO1, ARHGAP23, H1-10, SSRP1, KIF5B, ILF2, SHMT1, MED24, RCN2, SAMM50, ZNF526, GTF3C2, C1QC, GPN1, OSGEP, XRCC5, KIF11, STT3A, CCT6A, UQCR10, C3, BAG6, RPL5, GMNN, DNMT1, MSH6, SFXN4, USP25, ABCF2, TRIM65, LBR, MDN1, DDX49, EIF3F, EPHX1, ATP6V1A, ASB6, NENF, SLC6A15, RAP1GDS1, COPS6, TRIP12, UBR2, METAP2, VIRMA, CDSN, GCN1, HLA-B, GBF1, ATIC
Column: 262_2025_4178_MOESM2_ESM.xlsx-HEK_enriched_for_control-gene_name

Genes (782): FKBP3, DDX60L, BRF1, SPMIP8, RPLP0, FAR2, VAC14, TRIM58, DUSP7, SRP14, GFUS, CYP20A1, WDR19, SLC47A2, CYBA, SSRP1, USP33, NIBAN1, FRY, GPHRB, MAD2L2, RPRD2, TRAF6, UTP6, CASP2, ZNF552, NOC4L, ATP13A3, UBE2J2, ELL, MTARC1, S100A6, SLC10A4, PAF1, TSEN15, SCARB1, APIP, E2F3, FGB, RGPD3, SLC46A1, IL6ST, THSD7A, TMEM97, FLAD1, MYBPH, TRIM44, TSPAN14, FASN, IDH3G, GOLGA4, SLC23A2, WAS, SMC4, HPS4, TBC1D13, PES1, ZBED5, PRTN3, HSF2BP, IFT80, TMCO1, GLE1, SACS, TARBP1, COPB2, XRCC5, EIF3F, USP4, UBR2, INPP5D, POLA1, RNPEP, LAT2, RNF20, MED24, CPAP, TIMM17B, FBXO28, RNF145, UHRF1, RIDA, KDM5B, RBM34, ESPL1, ZBTB35, FLII, RNF103, SMCR8, COG2, ANAPC1, PDCD6IP, GBP5, INTS10, METTL9, PPP2R5C, EDEM3, SSR2, GOSR1, NUP188, FLT3, BAZ1B, RNF175, MSH6, DDX11, ADGRA2, VIRMA, FIRRM, TRRAP, IP6K1, LYST, PSMD7, GUF1, TOP3B, NISCH, DHX30, EIF4B, XRCC1, LCT, PLK1, SLC11A1, PRPF8, TPR, NPRL2, FANCG, TBX20, POLD2, CP, SPI1, GPAA1, TRPC4AP, APOBEC3B, ILF2, RGS14, PIAS1, NENF, HSD17B10, PFDN4, MED23, CEP250, KDM3B, PUM3, PXK, ZYG11B, TSR1, ELOVL1, HACD4, GPD2, WASHC1, TEX10, DUSP9, COPS5, LSM12, GINS1, ZC3HAV1, FADS1, RPS15, RPL12, SPCS2, GTF2E1, XPO1, TMEM147, IWS1, BTF3, TRAPPC2L, TXNL4A, PSMA3, ALDOA, ARL2BP, LRIF1, TRANK1, FIG4, CYP51A1, BTNL8, LMF2, OAS3, NUP133, SKAP2, CNOT11, FAM111A, CDC73, PGM2, FAM168B, FASTKD2, ATP6V0C, CTNNB1, CYP1B1, AHCTF1, CPT1A, TRAPPC3L, ATP1B3, AARS1, CBX4, TASOR, STAT6, SMC6, CCNA2, RPL23A, RALGAPB, HDLBP, SERPINA1, ZMPSTE24, GCC2, LARS1, MBTPS1, ASH1L, DNAJC10, SETD3, TRHDE, CSDE1, ECPAS, C2CD5, LMNB1, MTO1, GTF3C5, DHX8, ARPC3, DCTN1, TMPO, DNAAF5, ALG3, IST1, ODF2, UCK2, CHI3L1, ATP6V1B2, CCDC6, EEF2KMT, EXOSC4, DDB1, CNOT1, RNF216, PLCB2, DDX52, MYO1F, ABCE1, POLD1, ARF6, MSH2, PCBP2, ACSL4, AK2, FSAF1, ITGB7, TBC1D1, WNK1, NQO1, GUSB, MED8, ORMDL3, PPP1CA, REEP3, NARS1, MTX1, LETM1, AMIGO3, CDC27, RNF25, RBM39, ATIC, STK17B, ADPGK, BAHD1, HADHA, HENMT1, TDG, ABCA1, RETSAT, CCDC77, STK17A, VPS35, DEPDC1B, RLF, APOL1, A2M, CHST14, IFI30, PCBD1, IFT140, CLIC1, ZNF684, PCM1, GPN3, SEZ6L2, JKAMP, TSNAX, NEMP2, RPL29, PIWIL4, NUP160, RFC3, COPS2, ASH2L, CLEC11A, MLX, SCRIB, MT-ND4, CCDC91, BAG6, TMEM167A, IGF2R, LONP2, HP1BP3, VMA12, B2M, PTGES2, PARP4, EXOSC2, VPS18, MIF, PRKAG3, SRXN1, AHCY, ARMC9, APP, SLIRP, ARPC4, ASB6, NUP153, FRG1, EIF3D, USP7, C3, TMEM65, DHX15, CCT2, RPS8, HSPA5, WDFY3, EEF1E1, MTHFD2, P3H1, POLA2, TRPM2, PCNX4, MYH9, PDS5A, NCKAP1L, GTPBP3, BLOC1S2, VIM, AR, RPL6, SMARCAL1, THRAP3, TMEM41B, PNPLA6, FBXO34, NMRAL1, LPIN1, PRKDC, IRX3, ATP6V0D1, SMYD3, HLX, VAT1L, TIPARP, RNF123, NDUFB4, GPN1, HAUS1, RAB11FIP1, ICE2, GPR160, MAN2B1, TPX2, CDSN, ANAPC7, NFYC, SF3A1, DKC1, PI4KB, NOP56, BZW1, CKAP5, VPS28, GANC, ITM2C, IPO9, AAR2, FARSA, KYNU, PREPL, ZMYND19, SRPRA, TCEANC2, NUDCD3, SCAF11, TACC3, SELENON, CDK6, EHD4, RPS26, NONO, ILRUN, PDLIM5, NDC80, CERS6, TOP2A, MED16, PSPC1, TTC7A, RPA2, GATC, EXOC1, PSMB7, DOCK2, KDM1A, PPAN, RANGAP1, COPS7A, GMNN, DSC1, PNN, CIAO2B, EMC3, SPECC1L, GTF3C1, ORMDL2, LBR, SCAMP2, NELFB, CDC7, TFRC, SCLT1, FDFT1, RPS16, OSGEP, MADD, RALY, GPBP1, SEC23B, UBR4, RPL10A, GAPDH, PLD4, ETFA, PRC1, TPRKB, TMBIM6, TRMT112, NAT1, TSC2, XDH, AOAH, OGG1, ANKHD1, EXOC4, DDX24, CGAS, SARS1, ZNF644, POLR1B, KNTC1, FGG, RHBDD1, TRAPPC11, UHRF2, FKBP9, SNRPE, ATP6AP1, HAL, TSSC4, RBM7, SPATC1L, TMED10, CCAR2, ECHDC1, DYNC1H1, PSMD3, HEATR5B, MRPL37, TOMM5, SCNM1, VPS33A, RABGAP1L, PRPF6, HEXB, RPS10, TBCC, MZT1, MCM3, MSMO1, UBA52, ATP5PB, GNS, SERPINH1, ETV5, EIF2AK3, SFXN4, CITED4, TMED9, ORC4, IP6K2, PPP4R1, MAPRE1, DHX40, TUT4, UBA6, SUN2, KIF5B, ERP44, CENPF, DOK3, PA2G4, LYPLA2, PMPCA, TRIM27, KLHL36, NDUFA6, WDR18, RPS7, MCM7, ADAR, RPL35, FLI1, AP5Z1, PRMT5, PLAA, P2RY6, DAP3, NDC1, EMC1, EEF1AKMT1, POP7, EXOSC10, CPSF1, PEX3, SUGP2, TTI1, ZNF292, EXT2, EIF4G2, NCAPG, TMED2, MCM5, POLR2G, NCOA3, RPS19, DBF4, UBE4A, CPM, KPNA2, LAS1L, MIER1, FNDC3B, LMNA, TKT, MBOAT7, FEN1, IMP3, RPN2, TMEM175, KLHL8, CA2, GNB5, LIN9, ARID2, AP3B1, SAMD1, HLTF, SOAT1, SPC25, WDFY4, SH3BP1, DMAP1, SF3B3, GFI1, NUP210, ELAC2, RRM1, SESN3, CDK12, FERMT3, MDN1, UNC93B1, PLEC, RABL6, RGS10, SLC1A4, SHCBP1, TMEM69, TF, PLEKHG2, EEF1A1, SYK, E2F4, PACS2, OGT, AGRN, RPN1, PARP1, DCTN4, ARFIP2, PSMA5, UTP11, ANKRD52, AQR, UBR5, NKIRAS2, ATR, RGS12, CIP2A, AP2S1, INPPL1, PPP6C, SKIC2, SNRPG, SPTBN1, GMPPA, PSME3, DEGS1, ISOC2, TLN1, CCNC, MMS22L, RIMBP3, DCTN3, MLC1, MTM1, SNRNP200, SUPT6H, HEXD, SESN1, PDE7B, CCNB2, PAQR4, EIF3M, RBBP5, NOC2L, EIF3L, RASAL2, EEF2, CLPTM1, EIF3E, ERAP1, RPL19, JUN, PSMD6, TWSG1, DDOST, MRTFA, IDE, EPHX1, STXBP4, MARCHF6, PARVG, CAPRIN1, IFT25, CLU, SEC14L1, DENND4C, DGUOK, FANCI, UBE2W, TASL, SPG11, JMJD1C, ENDOG, ANO6, BTK, PSME4, DCAF15, KARS1, ODC1, DNAJB1, TAF8, KEAP1, ERI1, STAU1, CLTC, SZT2, SUGP1, ISOC1, HPX, CHD9, CCT8, MOCOS, PHLPP1, TDRD7, STING1, GPX1, STXBP2, SF3B1, CDC42EP3, GFOD1, NMD3, CIAPIN1, CCNF, NDUFS2, RPL35A, THOC2, EDEM1, SEL1L3, AKR1A1, SMC5, LYN, TCF25, PSMC3, INTS4, HSPE1, AP3D1, M1AP, CCDC192, NIP7, PHF10, TAF6L, NOA1, ITGB2, MED12, HM13, PPP6R3, ABCB10, SAPCD2, SIRT6, SLC1A5, TMEM260, CCNI, RFC5, ALB, HSD17B11, NUP205, SLC41A3, WWC2, BEGAIN, CAD, MRPS33, SSU72, PSMD14, YWHAH, ASCC3, POGLUT3, OR51F1, TOB2, CHCHD6, DROSHA, DNMT1, TRMT61A, AGPAT5, TMEM214, STT3A, ELP2, DEK, NAE1, OPN3, CASP8AP2, KANK2, ZNF460, S100A11, TIMM17A, ASXL2, ZNF143, TNPO1, GIT2, PPCS, ATXN10, SRP54, DRAP1, ETFB, METAP2, HMMR, INTS1, PDIA3, TCAF1, GRIN2D, H6PD, SATB2, SCD, VCPIP1, USP1, HINT1, SPRTN, ARHGAP9, APEX1, PSMD13, NUP88, HEATR1, LY75, RASGRP2, CHAC2, ANP32A, TRAIP
Column: 262_2025_4178_MOESM2_ESM.xlsx-THP1_enriched_for_CVGBM-gene_name

Genes (863): YEATS4, HPX, EZH2, UBR1, NCOA4, BRF1, DDX17, ZEB2, FGFR1OP2, HDLBP, PPTC7, ALG8, TRAK2, RB1, CEP152, GPAA1, PRKDC, PHACTR3, PDLIM5, SEC31A, GOLGA4, MED23, TTK, DHX57, CCNB1, KRT10, SHQ1, PSMA3, LRRFIP2, ZNF274, POU4F2, CTSG, ELP6, CPA6, TRIT1, GPATCH8, CBX6, RPL37A, MED24, MATR3, DAB2, CYP51A1, SERPINB12, COPG1, PLSCR1, ORAI3, IRAK3, CNOT2, PPP6R1, PREPL, HECTD1, INPPL1, TGIF1, AUP1, DNMT1, ANXA7, NUP160, TIMM13, TRIM59, DAD1, RARS1, FRMD4B, STT3A, KRCC1, FBN2, ARRDC4, PTPRK, DOCK8, DYNLRB1, ARCN1, GINS4, SEC61B, PCCB, ICA1, MLF1, EIF3E, MED12, PSMD7, MTX1, SNRNP200, HEATR5B, PLK2, DUSP14, RAD21, USP16, EIF4H, PSMB3, MTHFD2, GLYR1, C1D, DEGS1, CUL7, TMC6, RPF1, SFPQ, XPO1, FAM168B, UNC45A, DSP, ATP11C, CLASRP, CCDC14, NIP7, DHX36, EDC4, NOL12, DCTN3, TMEM43, ESPL1, PFKL, ATP6V1B2, DAP3, SEZ6L2, ANAPC1, MET, RGS14, KLC4, QRICH1, TBC1D1, BRCC3, ATP5F1A, WDR70, DONSON, ECH1, RGS18, SLC2A5, BTBD2, ATP13A1, MADD, DOCK7, KRT1, ISG15, DHX8, HNRNPL, KANK2, PGK1, NCKAP1L, COG2, PHF10, MYO18A, ZBTB7A, MBD4, RTRAF, ECT2, LARP4, TBX18, KCTD9, PYCARD, ARID4A, MDH2, MYB, ADAMTS2, CCNH, U2SURP, MPG, YTHDC2, AP1B1, CMAS, TBC1D2, RPS2, MCM4, SPEN, TMED3, ATAD2, EXOSC2, XRN2, NUP133, DTX3L, ZUP1, NENF, MED21, NDUFB8, FASN, SUN2, ARID1A, ARID1B, RPS15A, MTHFS, PSMC1, ITGAL, ELANE, BUB1B, RYR3, SIPA1, SRF, IPO9, RNF213, CBX7, AP5Z1, MACF1, ATP6V0C, RPP40, CLIC4, CEP41, GMEB1, RPS23, DGKZ, ORMDL2, SLC71A2, PPP2R1A, CYP1B1, STAT1, FBXO28, HLA-B, RPS9, EDEM2, YWHAH, GHITM, SF3A1, NUP155, UBAP2L, PRKD3, SHISAL2A, RUBCNL, PPP6R3, RPL11, ZMYM1, SLC43A3, TKFC, PHF3, HLA-A, CD300LF, MIDEAS, STRBP, ZNF778, PPP1R9B, RPS17, PRPF8, SMPD4, PEX6, SLC35A1, PCM1, SIKE1, UTP4, FBXO5, CCNF, AAAS, DIAPH2, ARFGAP3, BZW2, EIF4G1, CRYZL1, CDSN, SNX4, MOV10, HIKESHI, RPS3, MRPS9, RASA2, SNRPC, CLSPN, FAM114A2, MAPKBP1, STXBP2, PNKP, FDFT1, GPN3, FDPS, BAG6, PARK7, HMG20B, MED4, TPR, ATF6B, GMFG, DYNC1H1, AP4B1, GGA2, SREK1, IKBIP, CDC27, KLHL8, SHC1, SH3BGRL, ELF1, TAP2, AGT, WASF2, FANCI, BAP1, RPUSD1, RPL5, POLR3C, NBR1, OGDH, LARP1, SOAT1, S100A9, NASP, DENND4A, CHMP3, TEX2, PTK2B, TPP1, PARP1, DCAF4, TPD52L2, CNTRL, FADS2, ERP29, CEP350, ACTL6A, DHX38, RPS10, NUP62, CAPRIN1, CEP57, USP25, NOTCH2, PIKFYVE, DDX1, TRRAP, MFSD2A, CTR9, MINDY1, HMGCS1, TIMM50, LAS1L, FBXL19, USP11, EXOSC4, ECPAS, RFWD3, RPL8, NCBP1, CCT8, DDX49, PRDM4, TLE3, STARD7, VTA1, ARPC4, NFYC, LARS1, XPO5, DNAJC10, CITED2, ZSWIM6, HCFC1, STAM2, KRTCAP2, TMEM175, KRT2, CUL1, IRF2BP2, CDIP1, NRBP1, EMILIN2, EPPK1, CCT7, UBA7, THOC2, MEF2D, TRIM24, EIF3L, TSC22D3, GPR35, INF2, PFDN5, TARS1, YTHDF3, GLRB, RPS11, GCC2, ERH, FRYL, BBS10, POLR2G, RRM1, UBA2, PKN3, SNRK, ELAVL1, SAMM50, HSPA5, RCL1, PRKCD, BFAR, DUS1L, KIAA2013, PDE4DIP, CUL2, PHGDH, FRY, ERLIN2, RBM10, RPL15, PIK3CB, CDK5RAP2, DDX54, PSMA5, RPL7A, CYRIB, PCDHGA10, FZD1, ZNF106, PDPK1, METTL26, NUP98, EWSR1, SERPINB8, PARP4, PSMD8, RPL13, MRPL43, TBC1D22B, SENP6, DOCK11, ZFP36L2, NEIL3, ODC1, RPL18A, HEXB, C6orf89, LMNB1, CSTF3, BACE1, DIS3, VRK3, CCNK, ARID4B, FUCA1, LNPEP, MYDGF, TMBIM4, SS18, TOP2A, KIF11, ICMT, CPNE8, THEMIS2, HBP1, MED25, HGS, TRAPPC6A, NDC80, TADA1, TBC1D9, TMEM258, WASHC4, ATP6AP1, SSX2IP, LYPLAL1, C5, CPQ, RPA1, SLC1A5, VPS29, ZNF843, SEC11A, PCBP2, S100A11, AQR, PLIN3, ZFR, RTL10, G3BP2, ZER1, HNRNPU, TBCK, PPP1R15B, ASPM, ABCF3, ZHX2, GCN1, TMPO, THOP1, SMCHD1, NCAPD2, SOCS6, CEP44, SSR4, DHX9, ZNF543, EIF3F, KPNA4, MMS22L, ACSL3, TRIP13, BRD2, STAT3, DUSP2, CLTC, PUS7L, FMO4, ERGIC3, OTX1, ARHGAP35, NRAS, CHID1, SF3B1, ADH5, FGD3, UBE2B, POLR1A, KLHL21, TMED4, PREX1, GSDMD, SRPRA, PCNA, TSC2, NCAPD3, METTL3, UBXN8, PLCG1, NDC1, MDN1, ANAPC7, BCAP31, HELZ, MRPL11, NKRF, LANCL2, ANKRD50, LAMC1, POP1, TARBP1, DNAJB12, MLC1, LENG8, TBCE, ELOB, CAP1, TST, RBL1, PIEZO1, MSH2, SETD2, PRPF3, RIOK2, MYO1F, FAH, RAN, FAT1, DNAJC7, HES6, NAA15, CPM, SMAP2, SERPINB10, RFX3, MYO1G, CCZ1, HERPUD1, MEF2C, RO60, NFE2L2, PIK3C2A, ANKHD1, DCLRE1C, STAT6, ELF2, GFI1, MPHOSPH10, PSTPIP1, RASGRP2, ARFGAP2, PROSER1, RNF146, KRT9, PRRC2C, SEPTIN7, FAF1, FEM1A, BHLHE22, NRIP1, STX12, ABCF2, INCENP, TMED9, ASH2L, ZNF410, VGLL4, DDX46, PSMB9, DDX39B, SSR2, ICE1, COPS3, ETS2, FES, IPO13, FADS1, NXT1, ATXN7L1, CIZ1, SLC38A2, PDS5A, HDHD5, ERN1, MTOR, FAR1, LPCAT3, ADD2, TNRC18, GTPBP4, CDCA7, ELAPOR1, ZBED1, RPS3A, SLC38A10, MRPS34, RPN2, CUL3, RPL35A, NOP53, EIF3H, CTU2, ZMYM3, DKC1, SF3B2, BACC1, LTAP1, HYOU1, NDRG1, WDR82, CSRP1, TPX2, GPD2, NRF1, ZNF746, EMC3, TRMT11, ALG3, SLC38A5, IST1, MMP2, SND1, RPS8, CIRBP, ASH1L, AGPS, USP39, TCF12, SLC45A4, SCRIB, S100A8, LRCH3, R3HDM4, ACO2, RBM6, NOTCH1, ZWINT, URB2, RPL12, NUF2, ZBTB39, HYAL3, ESYT1, ODF2, PSMD1, CUTA, ADSS2, MRC2, SLMAP, TRIM33, LIG1, POLR2C, NIPBL, CCNT2, ARMH3, LGALS8, GBF1, RPL13A, WDR3, SCD, GAPDH, CLEC11A, FLNB, KNL1, NOP16, SYNM, MRPL9, MED8, SCMH1, TAPBP, IFI30, PLRG1, FRMD8, ZBTB7B, BPTF, ZFP82, RUNDC1, CCT3, MAGEB2, BBS9, SERPINB2, BCAR1, KEAP1, TMEM41B, SMAD4, SPTY2D1, ITGB2, MED17, LAT2, GLB1, CTSD, CPSF1, TNIP2, NAA20, MED18, NMD3, SEL1L3, VARS1, CYCS, B4GALT1, IREB2, CSTA, MORF4L1, CNOT1, SRP14, MYL6, UPF1, PLK1, CBFA2T3, SLC16A1, RPL14, CCHCR1, AARS1, SEC16A, ATP2B4, UBR4, VPS39, CCT6A, EYA3, SMG8, DNAJC8, ATP6V0B, TMEM9B, TACC3, KPNA2, RNF40, CCDC88C, SIK2, INTS13, PIK3CD, PRTN3, NCAPH, DDX56, RPTOR, TCF3, APOL1, CCT5, ERLEC1, TAX1BP1, DCTN1, MAGEA4, FUS, WASF1, SNX7, CNDP2, TPGS2, DAZAP2, C1GALT1C1, ZBTB43, NDUFA11, CYP20A1, ARRDC1, EIF2B1, PICALM, MRPL48, ACTR10, SRRT, CEP170, MS4A7, THOC7, SPART, EEF2, EIF3D, ERCC2, CTNNB1, PDIA3, GGNBP2, TRIM2, FNDC3B, GUK1, CDC6, BLZF1, SMC4, NUP210, RPLP1, YWHAZ, SNRPA1, PSMD4, RRP8, EXOSC6, PPT1, CEP95, IPO7, ACTN1, SUGP2, TMEM223, STAU2, BTAF1, RUVBL2, NHSL2, TASOR2, ADGRE2, LYL1, STEEP1, PTPRJ, PTBP1, SRP72, RPS12, URB1, ZHX3, MCM5, ARRB1, TXLNA, PTER, PLPPR3, PDCD2L, DCPS, SCAF8, NT5C3A, RAB11A, VAMP8, RPL9, CRTC1, YTHDF2, KLF10, KIF18B, NUDT16L1, SSR3, DDI2, WDR46, PDXDC1, SASH1, HNRNPDL, COQ9, CCNDBP1, CSDE1, UBE2A, PRPF40A, PSKH2, EIF4G3, USP35, BICD2, TRADD, ADD1, ILF2, UBE4A, RPL10A, SF3B4, NCSTN, PNN, KIF1C, MTRF1L, TXNIP, SAMHD1, PRR12, NLN, EIF3A, STXBP3, ANKRD35, COPS2, TRPM2, NCOA5, EGR1, PSME2, GRHPR, PRR14L
Column: 262_2025_4178_MOESM2_ESM.xlsx-THP1_enriched_for_control-gene_name

Paper: PMC12500496
